Paper: PMC4635978
Gene lists read by software from the paper's tables and supplementary files (Rummagene). Names were converted to human gene symbols, whatever the organism studied; row order is not kept.

Column: 13059_2015_801_MOESM1_ESM.xls-Cortex_circRNAs-Host_gene_name
Genes (1821): KPNB1, PLCL1, TET3, CEP120, SQLE, RTF1, MTOR, PLXNC1, NEK1, BTBD7, SYDE2, ARHGAP21, GRIN2A, ERMP1, RNF13, ANKRA2, MBNL2, PSPH, CEBPZOS, ZNF566, PAK1, GTF2I, METTL14, MTF1, UBE2G1, NPAT, MPHOSPH9, CDK12, LMBRD2, MTRR, PUS7L, MCM2, FBXO4, SLC25A3, HACE1, UTP6, NOC3L, NTM, FRA10AC1, MAP3K2, RPS6KC1, SIDT1, ARHGEF9, NAT9, ELMOD2, CHIC1, DNAH10, ILRUN, XPO7, FBXO38, KIAA0408, STAU2, DCAF13, CPEB2, HSF2BP, LSG1, TTBK2, CARMIL1, DLGAP1, SMG7, ZMYM4, XRN2, KIF1B, MTMR3, GGA2, BMPR2, GTF3C1, HS3ST5, XPR1, SAMD8, ATIC, EFNB2, SHLD2, ZNF337, NAA15, COPB2, CAPRIN1, AGO4, MRPL1, BRD4, RNF121, KDSR, TRAIP, PCNX1, ERLEC1, LIMS2, FCHSD2, SLC44A5, TRAK2, BECN1, AGPAT5, FTSJ3, DYNLT3, CTTNBP2, DPY19L4, RPN1, MTRF1L, LGR5, ARHGEF10, RC3H1, DDB1, TGFBRAP1, RPAP2, TIA1, ME1, ZFAND6, CREB1, CNOT7, BTF3L4, FHIP2A, RUFY2, ASPA, PRKD2, TASOR, HMBOX1, TAX1BP1, SYN1, ANKRD27, TBC1D22A, DIP2B, DDX46, DCX, DPY19L1, CEP89, MBTPS1, FAF1, MOB1B, LMO4, RWDD3, NARS1, EML4, RAB21, PKN2, DOK6, CHM, C2orf42, ARHGAP11B, DYNC1I1, GTF2H3, KIF5A, PARL, EBF3, DLD, ADCY2, KDM7A, PMS1, PDE1A, NFAT5, RCHY1, PIK3C2A, DERA, S100PBP, HUWE1, HBS1L, ZSWIM6, C11orf65, TTC9C, ZC3H6, MPG, CWF19L2, SCFD1, MACROH2A1, EPS15L1, ATP1A2, UVRAG, WWC3, ARPP21, CPE, WARS1, SLC12A2, SRGAP1, GNB5, NCKAP1, ST6GAL2, EXOSC1, MYCT1, ENAH, TTC39B, ARIH2, KIAA1549, NDUFB2, NUS1, MAGED1, VTA1, USP9X, SLC35F2, DSG2, GRM7, BRWD1, ACBD6, DLG5, ATP6V1A, GKAP1, GPALPP1, NOL10, TM9SF3, TIAM2, SRPK2, GATAD2A, PRELID2, EIF4H, SLC67A2, ELF1, SRPK1, RSRC2, MRAS, PTPRA, HMGCLL1, ACTR3B, TBC1D19, C2orf76, UBP1, RFX4, MAPK1, MTM1, CDC42BPB, A2ML1, UBAP2, CERS2, ARFIP1, FAM133B, GPHN, ZNF704, ITGAV, UNC5D, ZNF268, PDE8A, SS18, THOC2, ZNF618, CXADR, AP1G1, PDS5A, ARHGAP10, XPO4, ZNF143, LRRC8B, EMC2, LRP8, EIF4E3, WDR12, LNPK, ZNF75D, NAP1L1, BRAF, AHI1, PCGF3, AGPS, VPS36, ARID4A, ARHGEF12, SNX16, SLC20A2, SMAD2, SEPTIN7, HK1, SCML2, CEP97, DYNC2I1, BLTP3B, DNAJC11, CENPK, GABRA5, SLC16A14, SNRNP40, DOK4, CPD, COPS2, ACADL, UBA6, SDF2, CDH11, TRIP11, SLC7A14, NCOA6, ZFPM2, SGO1, TAF4B, CCDC59, ZNF280C, MED1, MAP2, CNTN5, CSNK1G3, LRPPRC, NTRK2, KANSL1, SPPL3, MICU2, PHLPP1, CNTLN, OXCT1, CCDC34, CHD7, ABHD2, FOXM1, PTPRZ1, LMBRD1, INTS8, MAPKAPK5, SORCS1, SNTB2, LRCH1, DGKH, LCORL, MED17, ERC1, FNBP1L, MVP, USP30, RBPJ, DOCK9, DYNC1LI1, FGF14, ERI3, FRMPD1, GRSF1, SOS1, ETFA, ZFHX4, ANK3, KMT2E, BMP2K, SCN8A, TM7SF3, XPOT, STARD4, SESN3, INTU, TERF1, MAP2K5, TRMT1L, REEP1, COPG1, NAA16, ORC3, ERGIC1, CDC14B, RYR2, ABI2, WDR48, XRN1, ST7L, SLC22A15, PLCB4, HIBADH, PPP6R3, PRRT2, SRP54, GIGYF2, EEF1B2, NUDT15, DNAJC18, MEST, GNAO1, LEMD3, TLK1, ANKRD31, PPP1CB, SPAG9, BCAS3, CCDC90B, SMAD4, NSMCE4A, CDH9, AMZ2, CDC42BPA, EFCAB5, ADGRB3, MAP4K4, GOLGA4, TEFM, TMEM165, SV2B, TOX3, ANKRD6, RAI14, CCDC158, BZW1, LMNB1, PLD3, HMGCS1, RCBTB2, TTL, PHTF2, DIAPH1, FXR1, GNPDA2, ACO1, TTC4, GJC1, CLTC, TOE1, DOP1A, SGMS1, MLLT10, RARRES1, ZNF280D, FAM13B, ATP10D, TMEM168, PHF20L1, GOLPH3L, RIMS1, PCNX2, IFT46, TMEM39A, MSH3, TNPO3, OXNAD1, VPS11, PDGFC, SYCP2, RANBP17, ESS2, NPHP1, OBI1, TMEM120B, LDLRAD3, PTPRJ, NEMP2, KAT2B, TEX26, DMXL1, NUP133, GTF3C6, WWP1, SEC62, ALG11, EPRS1, VEZT, HERC3, P4HA1, FBXO5, TIPIN, RUNX1T1, SMARCB1, ERO1B, CSGALNACT2, NCBP1, RREB1, CUL1, USP9Y, AP2A2, TBC1D32, SNX13, CEP162, PABPC1L, EIF5B, VPS4B, BANP, PSME4, OSGIN2, HIPK3, SUPT20H, EPHA5, RGS7, INTS14, TMEM131, DPH6, ASTN1, PPP2R2B, ZNF283, LIPI, TRPC6, MTFR1, APBB2, EFR3B, ORC5, ZNF292, HADHA, MRPS5, WAPL, ARID2, TXNL1, PROM1, BRD10, TMED8, N4BP2L1, MMRN1, CDK14, LYRM1, PLPP4, SECISBP2L, CDK13, ROCK1, SBNO1, TLK2, BMAL2, SVOP, THUMPD1, RBL1, MAP3K1, NR2C1, POLR2D, PI4KA, DEGS1, ATF7IP2, STK3, MPHOSPH8, EXOC5, SEPTIN11, OXA1L, RAB11A, KLHL1, SYT16, CAPRIN2, AHCTF1, UBR1, ANXA5, HELZ, TRAPPC13, HCN1, WASHC4, F13A1, SORBS1, GLG1, TMED7, CREBBP, DNAJC7, SYNJ1, PSMA3, LARP4B, ACAD11, FAM76A, RXFP1, SLC25A36, SPICE1, TOX, ERCC6, ATP9A, SMARCA1, CDH10, TUT7, MTIF2, LCOR, UBE2D2, RLIG1, DENND2A, GRIK1, GALNTL5, AFTPH, SCAI, PTPN9, POGZ, PPCS, PIK3C3, BIRC2, LRIG1, FAM135A, PPP2R1B, EML2, KDM5A, CHST15, ITM2B, MPC2, PCMTD1, PCDH7, KIAA1217, HNRNPA0, CIBAR1, PPFIA2, PANK1, WTAP, HEATR5A, FAM185A, RPAP1, TENT4A, RUFY3, SLCO5A1, MND1, CSPP1, ATP2C1, GCC2, MXD4, YAP1, RCAN3, ERP44, MAP3K3, WDR26, SHOC2, CEP126, STXBP3, FAR1, RMND5A, TARBP1, LCA5, TBC1D15, COLGALT2, G3BP1, SCAF4, CARNMT1, DSCAM, TOP2A, SUGT1, AFF2, CCDC30, SIPA1L2, KHDRBS2, EFTUD2, CSMD1, SLC4A7, CUL4A, LRRC7, NAA35, COG6, ZRANB1, POLR2H, TMEM232, POLI, RAB14, KAT6B, DCAF10, PRRC2C, CRLF3, PRKAA2, FGFR2, MDM2, PPP1R12A, QSER1, CTNND2, CADPS2, RTCA, NRIP1, ARF4, LRRC9, LMTK2, ATP6V1D, SERPINA1, SATB1, ATR, CDKAL1, SNX14, UBQLN1, SORBS2, CDK8, TMEM243, CPEB3, DICER1, CD47, PLPP3, ANGPT1, CEP350, ERCC3, RBM39, BMPER, RAPGEF2, AMBRA1, SUCLA2, POLK, GET3, G2E3, SYNCRIP, TNKS2, CEP63, TMEM117, VCAN, GDPD1, QRICH1, FBXW8, SLC13A1, GGNBP2, SOX2, MYO16, GART, U2SURP, WEE1, RHEB, SNRPD1, ZC3H13, STN1, RRP15, OSBPL8, SLC17A5, SAR1B, ARPP19, ZBTB11, SCAF8, RNF10, DYDC1, NARS2, MTHFSD, CBX1, MARCHF7, RABEP1, APPL2, AKT3, BAZ1B, ETS1, HNRNPM, CHD2, MPP2, LPAR6, INTS4, STXBP1, ANAPC7, POLR2B, IDH2, PCDH15, SLC38A9, AGK, SCO1, TPD52, CLASP2, SOCS4, SAFB, RBBP4, AFDN, TTC23, BZW2, WDR36, GLYR1, ANK2, CRBN, ERO1A, PMS2, CANX, PAN3, CCDC88A, ZC2HC1A, GNL3, DNAI2, PPP1R21, LPGAT1, RMDN1, DENND5A, OAT, USP24, RIC8B, CACNA2D1, ARHGAP12, SHQ1, ACAT1, STAT2, DOCK3, CHMP5, GABRG1, ACTR2, PCLO, FBXO21, CPLANE1, UBE2K, KIAA0232, CHPT1, VIRMA, ROCK2, UBE4B, POU2F1, BTC, MEF2C, TRPM7, ANKRD13C, PIGU, FBXL3, PTPRT, WDR33, STT3A, NLGN4X, YWHAQ, CADPS, SEMA5A, ELL2, CNKSR2, WDR75, TRA2A, COPRS, HEATR5B, NCOR1, PNPLA8, MMAA, PAIP1, KIF11, SNAP47, MTMR2, CNOT6L, CDC40, NCOA1, CPVL, VPS39, FAM171A1, UBA3, MTO1, RIOK2, ITCH, ATF7IP, HDAC9, NUP214, LRRK2, KCNN2, TRAPPC6B, KANSL1L, CEP78, CACUL1, ANKRD28, SMIM14, LIN9, R3HDML, ATRX, JAK2, ANTXR2, TMSB10, METTL9, AACS, EDEM3, ZNHIT6, SMARCA5, FAM184A, IFT38, DAPK1, TXNL4A, PGM2L1, NDST3, MACIR, NOX4, YEATS2, NADK2, COPS7B, NCOA7, PCCB, KLHL24, DROSHA, AZI2, YME1L1, RPS25, PPP1R13B, NELL2, NANS, ANKFY1, TOP2B, NDFIP2, ZFYVE1, RPF2, UIMC1, FNBP1, PCNX4, ASAH1, ZFYVE27, CDS1, MTHFD2L, KLHDC2, BRINP2, TRAK1, VCL, PIK3C2B, CLNS1A, NELFCD, CDYL2, STT3B, SLC9A6, PARVA, CD109, IQUB, TMEM59, EPC1, HYCC1, HADH, INO80D, EZH2, MBD2, PHKB, USP7, USP3, CDC25C, FERRY3, ABLIM2, ZNF333, ACADSB, GRIP1, RUFY1, LRRC40, INTS10, STARD7, ATP7A, FLT1, SLC35F5, SPAST, FZD3, PRDM4, MAPK9, ERBIN, ANKRD40, DNM2, PEBP1, SLC36A4, SIN3A, POSTN, UBLCP1, NTNG1, KIF18A, LACC1, KIF23, TANK, PDE4D, SFMBT1, CSNK1G2, ARID4B, AARS1, EPHA4, LPAR3, BLTP1, ZDHHC2, CAAP1, FBXO11, ECPAS, SAE1, TFRC, NTAQ1, PPP3CB, ZNF568, ARAP2, GANC, MLH3, RHOT1, BICC1, MTF2, AASDHPPT, ARCN1, ELAPOR2, CCT8, ATP2B1, UNC80, ITSN1, VPS13A, KDM3A, RNF138, ZKSCAN1, ZC3HAV1, ANKRD12, EXOG, TRPC1, PPEF1, RAD23B, WDR41, TESK1, COMMD7, CREBRF, MLLT3, RIMOC1, FH, HSPA4L, C9orf78, HIF1A, USP28, DHX8, UBXN4, HLTF, DIS3L2, ADAMTS6, MYLK, SIRT5, CHD1, FRMPD3, HMGN2, WASF1, SART3, HCLS1, APOO, GK5, RAB10, SPPL2A, PUM1, TET2, ADK, DPY19L3, TDP2, RNF170, KLHL2, AIMP1, SEC31A, GBE1, EXOSC7, BCCIP, RGL1, LEF1, G3BP2, CAT, WNK1, COX7A2L, MED13, ATRN, ARMH3, USP33, KIF5C, PAFAH1B1, TSGA10, WHAMM, ATP13A1, ITFG1, CCT2, ARHGAP44, TRAPPC11, CNN2, ZFX, RDX, LRRC28, MCMBP, MED14, SENP6, KCNH7, DNAJC15, HPS5, APLF, LRRIQ1, L3MBTL3, C19orf47, MAPK8IP1, PHTF1, CACNB2, PRMT1, HNRNPU, NOL9, PREX2, MMS19, ABRACL, DPYD, CNIH3, NEBL, KIF21A, FAM149A, PRMT9, ABCA5, MRTFA, PPP2R2A, MFAP3, PTPN11, PEX7, LY96, DUT, ELAPOR1, PLD2, PNO1, ZC3H8, ATM, SLC35B4, LIN52, PRKRIP1, SLC49A4, PCF11, ABCB7, ST7, DHX36, C2CD2, KCNQ5, MTBP, TCF4, PAPPA2, CCDC66, SRP72, GRM8, ZDHHC21, NECTIN3, CRTC1, KATNIP, ITGB8, FCHO2, CNNM2, PPIL4, CATSPER2, USP25, SH3BP2, WBP11, TTC9, GORASP2, IL1R1, PARP8, QKI, LAPTM4B, DCLK2, ZMYND8, BIRC6, SPIRE1, PRKAR1A, NMNAT2, MARCHF1, BICRAL, FASTKD1, KSR2, LRRC57, ADAMTS20, WDFY3, STAMBP, ALDH7A1, UCHL3, PDK1, MORC3, EIF3I, DENND1B, OSBPL1A, ATAD2, COMMD1, SYNE2, FBXO44, IVNS1ABP, ELP1, ENOPH1, PPIG, PLCB1, TOP1, DARS2, KCNK2, TRUB1, EXOC2, IBTK, JCHAIN, METAP2, MBTD1, IGSF11, NSA2, ADCY1, FBXO42, TBL1Y, ENPP2, CAMSAP2, IGF2BP2, PRKRA, STAM2, SMIM15, SRSF12, PAPOLG, FHOD3, PRMT7, MORN2, SETD3, GRIA2, SPAG16, LMNTD2, PRDM5, MMP16, APLP2, RNF111, WASHC5, DDHD1, COASY, STYX, EIF2B5, ASH1L, SNRK, RNF141, SRSF11, KCMF1, PTBP3, TASOR2, FRMD3, ZHX1, ZNF318, AGO3, KIFAP3, ENOX1, DPYSL2, TAF1A, DEPDC5, OTUD4, GLMN, MICU3, AGGF1, ARHGAP35, TTC13, NUDCD2, PTDSS1, DDX21, SEMA4D, WAC, OSBPL3, SMAP2, PRMT3, FAM81A, YTHDC2, CHTF18, EXOC1, SSR3, DLGAP5, RPS6KB1, FGF12, MAGT1, UBE3B, MCCC1, ATG13, PTPRO, TRAPPC9, BCLAF3, ZBTB10, SETD5, TRIM72, HNRNPUL1, PHYHIPL, C6orf89, POLDIP3, FOXK2, NRXN3, PBX3, TIMM8B, ARL2BP, RBM18, SMC3, EPHA3, KCNH8, APOE, RABGAP1, NCOA4, BAZ1A, EP300, RBM33, CCT3, LONRF1, MKLN1, PARP1, PPHLN1, PRKDC, FAT1, SETDB2, PHC3, ARHGAP26, NUP155, LMAN2, DPP8, NEGR1, CNOT4, SERGEF, KIF5B, UBE2J2, CAPS2, GEN1, MYO5A, AGBL3, SIMC1, GALNT11, BBS7, PRL, ELAVL2, PUM2, ZC3H15, BPNT1, EPHA7, GSK3B, CDH7, EIF2B3, ZFYVE26, MTMR1, GRK4, GALK2, NPFFR2, CCDC149, PPP4R3A, GALNT1, CSNK1E, TIAM1, SEC23IP, BARD1, CUL2, UBN2, OCRL, RAPGEF5, KYAT3, ZNF512, CACHD1, APC, JADE3, EFHC1, CACNA1E, STX17, SLAIN2, RPP14, TEX9, TSHZ2, ASRGL1, CCDC81, NNAT, RAB22A, NIN, LRRC1, INO80, SMARCA2, FNDC3A, MTR, TTK, ARFGAP3, ARK2N, FLVCR1, WDR7, FNDC5, TPR, ATP6V0A2, ATP13A3, HELLS, BEND6, TRAF5, STAG2, DEK, CAPN7, NFIB, XRCC5, COPS4, PDZD2, SMARCAD1, RAB2B, SAAL1, B4GALT6, MSRA, LSM14A, PTGES3, MORC2, PUS7, XPO6, GRK3, PDHX, ANXA7, MEMO1, ORC4, TUT4, ATP11C, CLPX, BTBD10, ATF6, SETX, GRB14, CBFA2T2, ZFYVE9, JAKMIP2, LYST, RILPL1, ELP4, SDHB, DMD, TTLL7, HOMER1, C19orf12, RAP1A, SAMD4B, RAB35, DPF1, DENND6A, ACADM, COX7A2, KIT, ATE1, BBS2, NR4A2, LIFR, UBE3A, MIB1, HDAC2, ATP1A3, CNOT2, MTDH, DCUN1D1, FAT3, KIF13B, LIN54, CDH2, MPDZ, KDM1A, RPRD1A, WRN, MAPT, MCAM, SEC23B, ABL1, SH3GL3, CEP76, ATRNL1, PANK3, NBEAL1, CDC27, PDHB, GLS, TRPC4AP, TMTC3, DCUN1D5, MTARC2, REXO4, RAB3GAP2, LYSMD3, EPHB2, CPNE3, KIAA0753, PRPF40A, MRPL47, DHRS1, FRMD4B, CAMK2D, PSIP1, MTREX, AP2A1, NDUFB9, SPATA6, ANGPTL2, MED21, CPED1, ZEB1, SRP68, RELN, VAV3, DEPDC1B, PWP1, SENP7, ZNF410, PRKD1, DLGAP2, MAPK8, DCUN1D4, CCNYL1, KTN1, MELK, INTS2, CALU, WWOX, WDR76, LMO7, PEX3, DYTN, AGL, ZNF608, CASP6, SLC33A1, RAVER2, PKD2, FBXL5, SLC35A3, HECTD1, ARRB1, CDK5RAP1, AAGAB, ZNF106, FDFT1, AEBP2, GSDME, PAM, WSB1, UBXN2A, SMC6, PRPF3, RASA1, MYSM1, MBOAT1, SRBD1, INSR, CRYZL1, NDC1, TSR3, TRMT11, ESYT2, USP45, SNAP91, SYT1, RHOBTB3, AATF, SMC4, ANAPC5, CASP2, VPS33A, AIDA, LEO1, ARMH4, THUMPD2, OGT, JMY, INPP4B, SEC24B, ZC3H14, ALDH6A1, PRCP, AKAP11, NUCKS1, CCDC6, GABRG2, DDHD2, SEC63, AZIN1, MAOA, OSBPL9, PPP2R5A, DSTYK, TBC1D5, PHF14, SUCLG1, SLITRK4, PARD3, INPP5F, CLIC4, SRGAP2, GCFC2, PRKCSH, ATG10, OMG, GFPT1, CILK1, COX5A, POLR1A, BMPR1A, GAB2, SLC25A16, PRKCQ, KDM3B, PSMA6, STK32B, CEP57L1, TMEM161B, SULF1, ILF3, OSGEPL1, PHF12, ANO5, ZDHHC7, RPS6KA6, TENT2, MAP6, ALMS1, DHX15, DENND4A, ELOVL2, IDH1, COG7, ATG4C, ASH2L, DHX37, NUAK1, CLEC16A, USP12, MIER3, PRKG2, MSI2, DENND4C, OVCH1, MINDY3, MASTL, GUCY1A2, RSF1, CCNB2, ANKRD17, RAP1GDS1, NCOA5, SCAPER, LRP6, LRRC8A, ACVR1, RYK, IL4R, AMPH, MKX, VAPB, PTPN4, TANC2, DDX6, NUP153, ERCC6L2, SNX27, RIMKLA, RMND1, SUZ12, VPS53, CCDC138, INA, CTPS2, SCAF11, ERICH3, ADGRL2, KIF3C, MCUR1, GDI2, PAPOLA, MAN2A1, MAT2B, EHBP1, FAM193A, BOLA3, DNAJB6, N4BP2, ACOT7, RACGAP1, DMXL2, DOP1B, FAM169A, AP1AR, NEK10, GABBR1, CTSL, FKBP8, PIGX, BRK1, CCT6B, SLC30A7, ZNF451, RAD50, ZNF827, BPNT2, NTRK3, MYEF2, RTN1, PTP4A2, HECW1, RPS6KA3, KATNBL1, ABRAXAS1, RIMS2, ATP5F1A, NCBP3, FANCM, DNAJC13, APP, RABGGTB, DDX17, ARIH1, PBDC1, NSD1, EDC3, REPS1, TRIM37, NSUN7, SPIN1, TMOD2, RPRD1B, ASAP2, RAB11B, TCERG1, PIGN, DIXDC1, CCDC181, EEF2K, TBC1D14, DPY19L2, TBPL1, CEBPD, TRHDE, BCL2L13, SLC25A40, RIPOR2, FRAS1, THAP9, AP1S2, CIMIP6, NEK9, ZDHHC14, MAML3, DPM1, RAB3GAP1, PANK2, PSPC1, MAPK10, IGBP1, CERS6, ASXL3, MATR3, MAP3K4, PHF8, NAGPA, STRBP, RBM26, FBXL20, MYO1E, PSMC6, RIOK1, AHCYL2, HSP90B1, MYO10, SMARCA4, ZNF148, TMEM43, CHN2, XRCC4, ZNF507, GLCCI1, TUBD1, CEP135, LRCH3, HIPK1, VPS26A, NAALADL2, USP50, EMSY, ZBTB44, ATP2B2, YBX1, NKTR, FOXO1, ARL1, CMAS, PTPN13, TEAD1, SATB2, WDR35, CUL5, DNAJC10, NUP62CL, RAB4A, TULP3, PPFIBP1, DHCR24, PSMD14, NIPBL, PRKCB, PCSK5, DDX50, RBM6, CLSTN2, FIRRM, RAB6C, PCID2, ADAM23, GDAP2, FAM117B, REEP3, ZNF215, TPST1, ABLIM1, NRG4, FYTTD1, NUP98, FUT8, NFATC3, CSDE1, LATS1, GPATCH2, SPATS2L, P3H1, SGPL1, VRK1, MAP2K4, MAN1A2, MTRF1, CSMD3, EIF2AK1, NKAP, UPRT, KCNT2, AXDND1, DARS1, HSPA9, GSR, NUCB1, KATNAL1, SLC35F1, BTRC, PAIP2, RASGRF2, EDIL3, PLN, MCM8, R3HDM1, ANO10, FANCI, PRPF8, DNAJC16, ICA1L, RBM45, TP53BP2, MAGI1, DLST, LTO1, TPRKB, SNX9, SOBP, ACSL6, HUNK, RELL1, PCBP3, ALKBH8, CACNA1A, AVL9, NMT2, POLR3A, OSBPL11, MYCBP2, PTPRK, BDP1, DTL, FXN, GABRA2, DCAF7, IQCB1, CCNI, CNOT9, SENP2, DCP2, LRP1B, RPRD2, API5, SETD2, COPA, AMBP, CADM1, TTC23L, RNF38, TMEM87A, SDK1, POLDIP2, HOOK1, GTPBP1, MED6, NOVA1, SEPTIN10, RNF149, DNAJC6, KCNK10, PPP4R3B, ACACB, RIF1, PITPNB, MON2, MARCHF6, NAA20, CCDC62, TBC1D25, PPP2CA, TOGARAM1, AASS, ATP6V1C1, TMOD3, TUSC3, CPEB4, SYT14, LRRIQ3, SLC38A1, RAB23, KBTBD2, SEL1L, ARHGEF6, LMLN, FAM151B, LETM2, DLG1, ZNF652

Column: 13059_2015_801_MOESM1_ESM.xls-CircRNAs_multiple_tissues-Host_gene_name
Genes (1458): ENAH, TADA3, CHM, ARL2BP, FNBP1, SETD5, ANO4, TMED7, RETREG1, PRMT9, MIGA1, RAP1GDS1, ERC1, SETD7, RIOK2, TCTN1, ZRANB1, ANKRD17, SMARCA5, GPCPD1, CENPE, PLPP3, OVCH1, PTBP3, WASF1, SAMD8, FAM171A1, DDHD2, CDH2, SELENOI, TEAD1, VTA1, ZDHHC21, EPDR1, PAF1, CATSPER2, LPCAT2, CARNMT1, TAF4B, ALDH7A1, COPS4, LCORL, NCOA7, PCLO, POLI, RBBP4, NEK9, TOX3, ATP2B1, CLVS2, TASOR2, TET3, PTPRT, NFAT5, CNTLN, ARHGEF9, DNAJC13, TRAK2, SNX13, ITK, CEBPZOS, SETDB1, EPHA7, RLIG1, EFCAB5, OTUD7B, ARID2, SUCLA2, APC, COPS2, AGPS, SCAF4, GRAMD1C, PPIG, EPS15L1, OTUD4, EPC1, RPS6KB1, WDR35, AMDHD1, ATM, FBXO11, DEK, RABEP1, BAZ1B, ADAMTS6, TCF4, POU2F1, METAP2, PDE5A, ZC3H15, SMARCA4, USP46, AARS1, SLCO5A1, SEC62, PTPRN2, MEST, CSMD3, ASRGL1, CAT, MED6, RICTOR, INPP5B, SEC23B, G2E3, PUM2, CRTC1, PHTF1, ZDHHC2, TRPC4AP, GCN1, PI4KA, CRYZL1, PPIL4, BMAL2, UBN2, USP50, RPAP2, UBE2J1, NDUFB9, CP, SIPA1L2, MPG, PIK3C2A, ZNF608, ZFPM2, MAPK1, GTF2I, VPS13D, MRTFA, BBS7, KSR2, RNF38, TMOD3, ZNF395, SYT16, UBQLN1, ARAP2, GNL3, ENOX1, DENND4A, BMP2K, CFAP70, FAM169A, C2orf76, MON2, STAM2, EXOSC1, HDAC2, ANXA7, FCHO2, WBP11, NELL2, SV2B, FASTKD1, PLCXD3, FLVCR1, STRN, REV1, SNX30, RAD50, TRAPPC13, FOXO1, GTF2H3, PEX3, TEX26, BDP1, KIF21A, PIK3C3, CEP76, USP33, ZNF280D, LYSMD3, DCUN1D4, SRSF11, ATG3, BCAS3, GRM4, ZFYVE9, KIF5B, CPEB3, AVL9, DAAM2, TENM2, ZNHIT6, DAPK1, KCTD20, PPP4R3B, TMEM59, POLR2H, USP30, GLCCI1, RILPL1, SUGT1, TRIM23, SCAPER, PSMA3, NCKAP1, TTLL7, GSDME, CDH9, ANK3, ARHGAP12, UBAP2, CLIP1, CDC27, CDH6, CHST15, POPDC3, TNFRSF11B, ZMYND8, FRMD4B, MTERF4, PROX1, CDS1, TARBP1, CAMSAP2, ABCA5, EIF2AK1, XPO7, OSGIN2, SYNCRIP, RAB10, ELL2, PHC3, PLA2R1, ZC3H6, TRPM6, CAPS2, GTF3C1, COPRS, TOP2B, ZDHHC14, MDM2, DCUN1D1, USP4, FOXN2, MBD3, MORC2, CEP78, RHEB, TOP1, NECTIN3, WDR7, KIAA0232, CRLF3, AMPH, TMEM120B, BLTP3A, NSD1, EPHA5, SEC63, POSTN, KBTBD12, SEMA5A, ANKRD12, SLC1A3, OMG, ANKRD6, SHOC2, SEC24B, FBXL5, HECTD1, RNF121, TIAM2, SDF2, ATP6V1D, RAB4A, KIAA1217, CHD2, RPF2, TBPL1, SORBS1, ARL1, TSR3, AHI1, ERBIN, HBS1L, SOS2, HSPD1, XRCC5, ADGB, SEC24A, VRK1, DENND2A, RAI14, OGT, PLCB1, HACE1, WWOX, MAP3K3, KCNK10, SLC36A4, REPS2, PPP1R12A, PCSK2, CCNYL1, RHBDD1, HIP1, ATG2B, ATP1A2, VPS26A, ZSCAN12, USP12, LRCH3, MTDH, GRM8, TMSB10, UBXN4, POGZ, RIF1, MOGAT1, DNAJC15, SHLD2, ARID4A, SMARCA1, RAVER2, RIC8B, IGBP1, AGGF1, MAP4K4, MTFR1, ENPP2, CHMP5, NUP62CL, SYT14, SMC3, RBM33, FBXO38, DPY19L3, ADAT1, UTP18, DNM2, CLPX, AKT3, MTMR3, ELAPOR2, ATF7IP, SPATA6, PANK3, KATNAL1, KAT6B, NUP214, SAAL1, CPVL, NRXN3, FAM185A, MTHFD2L, LGR4, AFAP1L2, TTC23, MKLN1, TTBK2, COMMD1, MMS19, CCNI, DHX40, TRPC1, EDIL3, GAP43, DMD, NAALADL2, CERS6, APPL2, SPPL3, PPP4R3A, REEP3, RAPGEF2, TRAPPC11, CNOT6, LYST, LETM2, NSL1, TRMT1L, ABHD17B, GLYR1, EDRF1, TPR, ORC5, PARP8, PPP2R5A, DIXDC1, HUWE1, RDX, MAP2K5, SLC38A9, PRCP, KCNQ5, SMAP2, CHD1, METTL9, DDB1, STX12, JCHAIN, ATP9A, NTM, PTPRK, XPR1, RCHY1, ANTXR2, R3HDM1, COX7A2L, LRRC9, CEP63, SCML2, YME1L1, TXNL1, SNX16, PTPRA, GIGYF2, USP9Y, ANGPT1, AP2A2, DPM1, CCDC158, MGST3, CARMIL1, ZNF337, ME1, AEBP2, KCNT2, FAM117B, ORC3, DIP2B, USP9X, BBS2, ATRNL1, FBXW8, MTOR, ANGEL2, SRP72, CSNK1G3, TRAM1, NKTR, EXOC5, HLTF, PTPN13, PUM1, CAPN7, PDLIM5, UIMC1, RNF10, UBR1, PSIP1, CXADR, CLASP2, WDR41, PSME4, STIM2, ME2, CCDC59, NTAQ1, INTS10, CARF, AZI2, CEP162, LONRF1, RASGRF1, ANKRD28, TMLHE, FLT1, PLPP4, KDM5A, IFT46, TAX1BP1, FAF1, DYTN, PNO1, DAB1, EML4, PHF8, MYO5A, MED21, ORMDL1, L3MBTL3, MBOAT1, FGF14, PWP1, MAP2K4, SRPK1, SEPTIN7, EP300, AGO3, MMP16, SMARCAD1, RACGAP1, ATRX, DIS3L, NUCKS1, MELK, STAMBP, COPA, NUP98, GALK2, SBNO1, PPP2CA, MTERF3, PAPOLA, PSPH, MTMR10, CIBAR1, CTNNA3, FAM174B, COPS7B, NNAT, NFATC1, ST7, DYNLT3, MAOA, TTK, AFF2, SVOP, S100PBP, PACSIN2, PPFIBP1, KIAA1549L, DEPDC5, MPHOSPH9, CTNND2, RC3H1, PUS7L, C2orf42, IAH1, RNF149, VPS36, DYNC1LI1, IRAK3, LEF1, ATAD2, DCX, PDGFC, MAP3K2, HDAC9, CLEC16A, AATF, PRKCA, ERP44, SPICE1, IDE, RIMOC1, CDKAL1, FAM76A, ANO10, LRRC40, ARHGEF10, PTGES3, EPHA3, NTNG1, OBI1, TSGA10, TOX, TBCD, LARP1B, ANGPTL2, NEK1, YTHDC2, SPOCK3, SUPT20H, AZIN1, PTPRZ1, MRS2, ICA1L, NSA2, RAB23, ADGRB3, KATNBL1, FBXO42, PRPS2, PIK3C2B, HMBOX1, ZKSCAN1, TRUB1, SH3GL3, DOP1B, CCDC90B, EIF3M, NCBP3, CSDE1, FAM81A, ARFGEF2, RBM6, SLC35B4, PTPN4, ACBD6, ZBTB11, ZNF423, ADD1, ITSN2, SYDE2, PAK1, COX7A2, NIPBL, ITGAV, DNAJC6, ATP1A3, QKI, FHOD3, NKAIN1, NGLY1, TBL1Y, FAM135A, TBC1D22A, ATR, ORC4, POLR1A, CACUL1, DNAJC16, MAGED1, PGGT1B, INTU, DIS3L2, GOLGA4, WDR48, SLC4A4, USO1, GAPDH, DOCK3, ZBTB10, GRIN2B, TBC1D19, RIMS1, RUNX1T1, CHN2, MEMO1, ARHGAP10, CACNB2, RPRD1B, ATIC, NCOA4, DNAH10, HK1, CCDC47, RMND1, EPS15, REEP1, MRPL13, PCED1A, MPZL1, ATP7A, PGM2L1, INSR, PARD3, NELFCD, R3HDML, ZMPSTE24, CBFA2T2, HSPBAP1, INO80D, FGFR2, TNS3, CD109, SECISBP2L, SRP54, PCID2, UBLCP1, KYAT1, LRP8, XRN1, RAB14, MAML1, FKBP8, C6orf89, NEFH, FRMD3, PARVA, XPO1, BMPER, ELAVL2, TNPO3, DNAJC7, FNBP1L, ARPP19, TCERG1, BIRC6, SLC30A7, TEX9, UBE3B, UVRAG, SETD3, RELCH, DBNDD1, KLHL24, DCUN1D5, TPRKB, DLD, TMED8, SYNJ1, ANKRA2, FIRRM, MSH3, MAGI1, ETFA, CNTN5, MRPS5, NSUN4, POLR2B, NTRK3, SNX14, API5, VPS33A, AACS, ACTR3B, ARPP21, DDHD1, AIMP1, WWC3, RGS7, FBXO4, MED17, PPP2R2B, EIF4E, BRAF, VPS53, CCDC62, LRRC57, SYAP1, PITPNC1, JAK2, ZNF827, CDK14, GPATCH2L, PDIK1L, ODR4, SIK3, MTNAP1, WTAP, ARHGAP21, SRGAP1, RBMS2, APOO, EHBP1, CEP97, KIAA0408, PCNX1, LRP6, DDX17, TTC9, LRPPRC, ANO5, BCLAF3, BRD4, NUB1, SLC38A1, TSN, NIN, FBXW4, NAGPA, RPS6KA3, NEDD4L, PHEX, ARMH4, MAPK8, ATG4C, GPALPP1, SPAG16, CPSF3, CNTN3, NAA15, MIB1, DLG5, RBM39, AGBL3, ELP1, ACADM, CDK8, USP24, MAN2A1, CCDC181, SLC22A15, ABAT, EFNB2, KIF5C, ATXN7, OSBP, RUFY1, DCLK2, RGL1, NUS1, MMAA, EXOC1, NUDT6, TMEM131, OSBPL3, ARID4B, RRP15, KANSL2, UBE4B, WHAMM, DEGS1, SLC44A5, RIC1, SLC67A2, MED1, DPYSL2, PRPF3, UBP1, WAC, RPS6KC1, GRIP1, TASOR, ADK, RTCA, ASH1L, FUBP1, SYNE2, LSM1, PPHLN1, ZNF618, RAD23B, NCOA6, TLK1, RXFP1, USP7, DENND1B, NAP1L4, SENP6, ATP5F1A, NARS1, ATP13A3, MYCBP2, HUNK, NEBL, PHYHIPL, OXCT1, APPBP2, LIFR, PHF14, BZW2, DMXL1, RASGRF2, VPS4B, NDUFS1, ST8SIA6, ST7L, CTSL, GRK3, ZCCHC14, ERI3, AP1G1, EXOSC7, SLC35F1, ATF6, HELB, RBM45, SPPL2A, NPAT, RBL1, ESS2, STK3, BABAM2, KIFAP3, BECN1, PDHX, SLC33A1, HOMER1, LDLR, AFDN, STXBP3, POLR3A, PAX6, CDC5L, NCBP1, ATP6V1C1, ROCK2, CAPRIN1, RNF111, HCN1, INTS14, RPS6KA6, PREPL, QRICH1, CEP350, PCDH15, TAOK3, PLXNC1, FAM193A, KDM1A, IBTK, TXNL4A, NUP42, TRAK1, MORC3, PRKAR1A, DPY19L2, DHX36, MPHOSPH8, NOL10, BEND6, BOLA3, MTMR2, RPS10, NLGN4X, YEATS2, ZNF280C, AFF4, DHX8, AASS, GANC, ARFIP1, HYCC1, NR2C1, PPP3CB, DNAAF11, PTPRJ, MRE11, CUL2, LIN52, CPEB4, LRRC7, FAM151B, AHCTF1, FAM228A, CSPP1, BAG6, PRR11, PLCB4, DHX37, VMA12, PRKCE, GET3, TRPM7, CEP85L, VAPB, CDC42BPB, APP, XPO4, FTSJ3, SLC12A2, SEMA3E, TRMT11, SPIN1, MCAM, USP25, ANAPC5, U2SURP, DPP8, SETDB2, PRKDC, PPP1R21, CSGALNACT2, PRDM5, CDH10, CADPS, STRBP, UBE3A, SMARCB1, NUDT15, SH3GL2, SHTN1, GFPT1, LACC1, VCAN, SPAST, AGL, WSB2, OSBPL9, MTM1, PRKCQ, COX5A, NRG4, INO80, KLHDC2, TUT4, NUDT9, PAN3, PTP4A2, CEP164, DPY19L4, CCDC88A, SF3A3, RAPGEF5, SERGEF, GREB1L, ASH2L, RHOT1, STYX, INTS8, SYT12, GALNT9, MPP7, SOBP, ADAM23, FGF12, UROD, MLLT10, MTMR1, CTTNBP2, HOOK1, ABCC1, B4GALT5, ZNF568, TRAF5, NUAK1, ATG10, WDR75, NFIB, SLC4A7, RELN, MAPKAPK5, NCOA1, RNF13, EFCAB6, EDC3, ZFX, PARL, MARCHF6, ZNF451, ZEB1, MYO16, TMOD2, RBBP7, PBX3, LAPTM4B, SAE1, RNF141, PTPN11, TRPC6, LATS1, CDC42, ZNF292, ADCY2, LRRIQ3, JAKMIP2, ENOPH1, HIPK3, TLK2, OXA1L, ARHGAP44, CANX, MCMBP, SPHKAP, PRMT7, RAB2B, SRC, CAPRIN2, TUBGCP6, USP3, MAML3, RNF216, HNRNPUL1, LDLRAD3, CNOT6L, KDM7A, CRIM1, NOVA1, TMTC4, NTRK2, SIRT5, EIF4E3, GART, HADH, SULF1, RBM26, CLCN5, WDR33, PRPF40A, ZMYM4, PRKAA2, TTC23L, G3BP1, CCT3, VEZT, FAR1, DHRS1, MRAS, CPEB2, AGPAT5, SS18, NCOR1, PHF12, ATP13A1, RSF1, ITFG1, RSPRY1, MATR3, PEX13, SNRPD1, KCTD9, ZNF268, NCOA5, GGH, SOCS4, LCA5, FNDC5, GLS, NUP153, SPTLC1, ASTN1, NAA35, TRAPPC6B, SNAP47, SNRNP40, EEA1, CSMD1, FBXL20, YIPF1, CDK13, GRIN2A, SENP1, TMEM243, DENND4C, BARD1, KTN1, TRHDE, SMC6, QSER1, GLG1, SYCP2, ALCAM, GDAP2, SNX27, PDE1A, GTF3C6, FRA10AC1, NFATC3, MTMR7, AAGAB, SOS1, ARHGEF12, KPNB1, TBC1D5, FOXK2, ARHGAP26, ZC2HC1A, PLCL1, DCBLD1, TIAM1, USF3, TENT2, SIRT2, TEX10, MINDY3, PCF11, A2ML1, WDFY3, SCAF11, DOK6, C9orf40, KIF13B, GABRA2, RAB3GAP1, TANC2, ACTR2, PPP4R4, CPSF6, UNC5D, GABRA5, GABRG1, ACAT1, SLC9A6, WARS1, GGNBP2, PPP1CB, DIAPH1, CPE, FNDC3A, ATE1, PELI2, NAA16, ERGIC1, FCHSD2, SLC49A4, AP2A1, SENP7, PRPF8, PALB2, ARCN1, SMC4, CNKSR2, LRCH1, GALNT1, EIF4H, KIT, SENP2, GDI2, SLAIN2, SLC35F2, SH3BP2, RUFY2, COQ8A, EMSY, TXNRD3, F5, MACF1, ABHD2, RUNDC3B, PRMT3, LMLN, IGF2BP2, KDSR, TTL, C2CD2, PKN2, MRPL2, XPOT, KPNA1, ECPAS, PCSK5, BRD10, IDH2, SLITRK4, RPRD2, GRSF1, SAFB, TGFBRAP1, KIF5A, N4BP2L1, RIOK1, CCDC30, MTCL1, RORA, TOGARAM1, PHLPP1, CACNA2D1, GALNT18, ACOX1, CMAS, DNAJB6, GPHN, MED13, PRUNE2, PPEF1, JADE3, TMEM161B, SLC25A26, LSM14A, RYR2, CNTNAP5, NRG3, PKD2, RCAN3, PCNX2, EDEM3, ANKRD55, SQLE, SATB2, PTPRO, SCAF8, EYA3, UBE2K, BMPR2, NARS2, KCNK2, KANSL1, BAZ1A, SCN8A, BLTP3B, AIDA, UBXN2A, LIMS2, AFTPH, TUT7, UTP6, FRMD5, C19orf47, FYTTD1, ANAPC16, THUMPD2, SYN1, ABRAXAS1, INTS4, DENND5A, RIPOR2, DNAJC10, FDFT1, HNRNPU, SGPL1, RPN1, KANSL1L, PDS5A, GABRG2, VPS13A, KDM3A, SGMS1, TOP2A, CHD7, STT3B, CCT8, NUP155, SIMC1, MICU2, KLF9, INTS2, HP1BP3, PPA1, DCAF13, TUSC3, LEO1, IL6ST, EZH2, SPRED1, TPD52, CEP192, FRMPD1, HEATR5B, TMEM43, LHPP, SRPK2, GRB14, NEK10, RAB21, DCN, CADPS2, DARS1, ATP6V0A2, MITD1, RAB6C, GNPDA2, MBTD1, KAT6A, DCP2, TERF1, NADK2, APLP2, PAIP1, CTIF, CYP2R1, TMEM117, ATP2B2, ERO1A, CASK, MARCHF7, ACVR1, TRA2A, XRN2, FHIP2A, KCNN2, PPP2R1B, MCUR1, RMND5A, MAP6, TAPT1, LPGAT1, PSMA6, TMTC3, PTPN9, VCL, TOM1L1, HSPA4L, ALMS1, CDH11, FOXM1, USP37, HEATR5A, ELAPOR1, PIGX, COG6, BICRAL, PRDM4, BIRC2, HPS5, LPAR6, SETD2, REPS1, EWSR1, CNOT2, ITCH, FMO4, MACROH2A1, ALG11, TFRC, AP3S2, RASA1, RANBP17, ANKRD13C, ZNF106, SRBD1, UBE2D2, C11orf65, WDR36, PLPP1, ROCK1, PPFIA2, SORCS3, BTRC, GPATCH2, RUFY3, ZC3H12C, ATP2C1, CREBBP, DTL, SEL1L, PHF20L1, TRAPPC9, KCMF1, MAPK10, TTC13, RYK, EMC2, KIF3C, ALKBH8, PREX2, CACHD1, DOP1A, SNAP91, ZC3H14, MSRA, DMXL2, MFAP3, ASAH1, SRGAP2, ATRN, NAT9, CDH7, BRK1, PPIP5K2, SIRT1, PCMTD1, GRM7, TRIM37, CNNM2, SDK2, WRN, CEP89, DDI2, MLLT3, NSMCE4A, ARRB1, TESK2, MAGT1, NMNAT2, FMNL2, CLNS1A, RCOR1, ANK2, CD47, ATF7IP2, DENND6A, DDX6, MYO10, GSK3B, PAIP2, TTC4, PAPOLG, ANAPC7, NUCB1, EIF2B5, LIN54, PDK1, ABLIM1, CHPT1, DDX3X, SLC20A2, INPP5F, CLSTN2, HSP90B1, SMG7, TDP2, RIMS2, ZSWIM6, PIGN, HIBADH, SORBS2, SNRK, WNK1, MTF2, PSMC6
